Gene lists read by software from the paper's tables and supplementary files (Rummagene). Names were converted to human gene symbols, whatever the organism studied; row order is not kept.

Genes (5): CD151, CD63, CD81, CD82, CD9
Column: 418_2022_2155_MOESM1_ESM.docx-6-Unnamed_0
Caption: Supplementary file1 (DOCX 3515 KB)

Paper: PMC9922244
